Paper: PMC6562436
Gene lists read by software from the paper's tables and supplementary files (Rummagene). Names were converted to human gene symbols, whatever the organism studied; row order is not kept.

Column: cancers-11-00664.nxml--Name_of_Class
Caption: VEGFA, TGFβ, IL6, IL8, uPA, MMP2, MMP11 and TIMP1 are the more differentially expressed (**Table 2**)  Main role of factors implicated in the crosstalk between cancer cells and CAFsS100A4FGF7PDGFBVEGFATGFβIL6IL8uPAMMP2MMP11TIMP1
Genes (12): MMP23B MMP13 MMP10 MMP24 MMP26 MMP20 MMP16 MMP17 MMP9 MMP28 MMP8 MMP15

Column: cancers-11-00664.nxml--Gene_Symbol
Genes (9): MMP11 VEGFA CXCL8 PDGFB MMP2 S100A4 TIMP1 IL6 FGF7
